Paper: PMC7968925
Source: Rummagene, which extracts columns of genes from supplementary tables. Genes are given as human symbols even where the study used another organism, and not in the table's order.

Column: elife-62873-supp6.xlsx-Imported_data-Factor
Caption: Project Consortium, 2012; Mei et al., 2017. Datasets imported for analysis are listed in **Supplementary file 6**  Summary of external ChIP-seq datasets analyzed in this study
Genes (6): PAX6, CHD8, TWIST1, SOX2, OLIG2, CHD7
